Paper: PMC9528986
Source: Rummagene, which extracts columns of genes from supplementary tables. Genes are given as human symbols even where the study used another organism, and not in the table's order.

Column: supp_gr.276578.122_Supplemental_Table_S5.xlsx-cKO_vs_WT_meiotic_cells-Differentially_expressed_proteins_Ago2_cKO_vs_WT_meiotic_male_germ_cells
Caption: Supplemental Material
Genes (122): ACOX3 ADH5 AIP AMN1 APEX1 ARL1 ARMC6 ASF1B ATR BAD BASP1 BIRC6 BRD3 BSCL2 CBR1 CCP110 CERS3 CIMIP4 CKAP5 CLIC4 CLU CTBP1 CUL1 DDHD1 DDX4 DNAAF10 DOCK7 DUS3L ECI2 ELP2 ELP3 ERCC1 FBLN5 FBXO7 FIS1 FKBP3 FSIP1 G3BP1 GFPT1 GLOD4 GPD2 GSTT2 GSTZ1 HACL1 HACL2 HAT1 HAUS4 HSPB1 IDI1 IFT25 KDM1A KIF11 KNTC1 LAMC1 LCORL LSM2 LSM3 MAP7 MBD3 MEMO1 MON2 MT-CYB MTPAP MTPN MTREX MYL4 NAA35 NEK1 NPM3 NT5C NUP54 NUP58 NUP93 OTUB1 PDK3 PELP1 PFDN6 PGK1 POLR1C PPP1R12A PPT2 PPWD1 PRC1 PRRC1 PSMG2 PTBP1 PTCD3 QKI RBBP4 RBM44 RELCH RHOA RNF17 SCN2A SETD3 SFR1 SMAD2 SMC3 SNX14 SNX6 SPICE1 SRP54 SSU72 STAT4 STK38 TACC1 TCEA1 TDRD5 TDRD9 TESMIN TSN UBE2Z UFL1 UFSP2 UPF2 VAMP3 VRK1 WDR41 XAB2 XPO1 XRN2 ZW10

Column: supp_gr.276578.122_Supplemental_Table_S5.xlsx-cKO_vs_WT_post-meiotic_cells-Differentially_expressed_proteins_Ago2_cKO_vs_WT_post-meiotic_male_germ_cells
Caption: Supplemental Material
Genes (136): ABCD2 ABCF2 ADAD1 AHCY AKAP4 ALLC ANXA6 ARL1 ARMC3 ASNS BDH1 BOLA1 BOLA2 BOLA3 BUB3 CBR1 CCAR1 CEP43 CHID1 CLIC4 COG1 COG3 COPB2 COPS5 CREM CSN2 CSTF2 CSTF3 CTBP1 DDX1 DDX25 DDX4 DNAAF2 DNPEP DNPH1 DR1 DRC10 EIF3E ELOC ENTR1 FABP9 FKBP4 FLNA GALK1 GLOD4 GLRX3 GMFB GSTP1 GTF2I GTSF1 HDAC1 HDGF HMGB2 HNRNPF HNRNPK IFT27 ILF3 KIF3A KIF9 LYAR MAP1S MAP2 MAP4 MARK2 MCFD2 MTA1 MYL9 NASP NAT9 NELFE NMD3 NPM1 NUP50 NXF1 ODAD2 OSCP1 PCBP2 PCNP PDCD4 PDCD5 PEX5L PEX6 PGAM1 PHPT1 PLB1 PPIA PPID PPP1R3A PPP4R2 PRDX4 PRPS1 PSMD3 PSPC1 PTBP2 PYCR2 RAB1B RBBP4 RBM27 RGS11 RNF25 RPGR RSU1 RTCA SARNP SEC63 SET SF3A1 SFXN3 SLC25A10 SNRK SQOR SRA1 SRP68 STIP1 STUB1 SUPV3L1 SYNC TBCA TCEA2 TGM2 TKFC TPRN TRAP1 TRIM28 TTC4 TTC5 UBE2N UBE2O UBL7 USP9X WDR48 WDR70 WNK1 XPO7 XRCC1 XRCC4
